Paper: PMC7465882
Source: Rummagene, which extracts columns of genes from supplementary tables. Genes are given as human symbols even where the study used another organism, and not in the table's order.

Column: 705_2020_Article_4789.nxml--Protein_abbreviation
Caption: proteins in ORFV-infected and mock-infected GSF cells were extracted for iTRAQ analysis. In total, 10,6**3**  Downregulated proteins identified by iTRAQ analysis of ORFV-infected GSF cells. These proteins had expression ratios < 0.8 relative to the control group at the same time postinfectionXpo1SAR1ACOL3A1CRABP2IST1NDUFA4HTRA1AHSA1CMPK1SCPEP1Ech1PLAATWF2GSTP1PLTPNAA15ARHGDIAGlg1ACOX3GNG2CAV1Ipo9FIS1PSME2IFIT5VWA5AATP5JMAPK1ARPC3Pdcd6TBCDSAA1SUN2LEPREL4HBASERPINC1PPP2R4NAP1L4VclSERPINB1UBP1PGAM1DAKPPP2R1AUNC45AACSL1ZNF259PARVAFAM114A1DNM2SEC24DSULT1A1CORO1BK0913LAMB2Usp5SERPINB2Fam129bCOL1A2ASAH1
Genes (51): CRABP2, SULT1A1, ATP5PF, PLAA, GNG2, IST1, PGAM1, COXFA4, ACOX3, COL1A2, PSME2, TKFC, CAV1, SAR1A, PLTP, PARVA, FAM114A1, TBCD, DNM2, PPP2R1A, MAPK1, COL3A1, SEC24D, ASAH1, AHSA1, SERPINC1, LAMB2, TWF2, FIS1, SERPINB2, SUN2, SERPINB1, SCN2A, NAP1L4, NAA15, UBP1, VWA5A, PTPA, P3H4, ARPC3, IFIT5, ZPR1, ACSL1, HTRA1, CMPK1, UNC45A, SCPEP1, SAA1, GSTP1, CORO1B, ARHGDIA
